Paper: PMC13621231
Source: Rummagene, which extracts columns of genes from supplementary tables. Genes are given as human symbols even where the study used another organism, and not in the table's order.

Column: IID3-14-e70530-s002.xlsx-S3-Unnamed_1
Genes (10): CH25H EIF1AY FKBP5 HSPA1B IFITM1 NR4A1 OLR1 PER1 SIGLEC12 ZBTB16
